Gene lists read by software from the paper's tables and supplementary files (Rummagene). Names were converted to human gene symbols, whatever the organism studied; row order is not kept.

Genes (14): CD7, TNFRSF8, CD8A, CD4, PTPRC, DNTT, CD2, CD38, B3GAT1, NCAM1, SPN, TIA1, CD5, CD34
Column: WJCC-10-9417.nxml--Unnamed_0
Caption: were weakly positive for CD5. Immunohistochemistry staining showed that the lymphocytes were positive for CD**2**  Immunohistochemistry of pleural fluid, ascites, liver, and bone marrowCD2CD3CD4CD5CD7CD8CD11cCD16CD30CD34CD38CD43CD45CD56CD57TCRαβTCRγδTIA-1TDTKi-67

Paper: PMC9477668
